Paper: PMC11974008
Source: Rummagene, which extracts columns of genes from supplementary tables. Genes are given as human symbols even where the study used another organism, and not in the table's order.

Column: 13027_2025_Article_652.nxml-Table_2-Methylationmarker; 13027_2025_Article_652.nxml-Table_3-Detection_Method
Genes (16): ASTN1 MAL LHX8 PAX1 ZNF671 ST6GALNAC5 SOX1 POU4F3 GATA4 JAM3 SOX17 AJAP1 CDKN2A RXFP3 ITGA4 DLX1
